Paper: PMC4575063
Gene lists read by software from the paper's tables and supplementary files (Rummagene). Names were converted to human gene symbols, whatever the organism studied; row order is not kept.

Column: pone.0137671.s009.docx-0-Gene_Symbol
Caption: detected was 383. The full list of the identified mRNA eQTLs is given in **S8 Table**  (A) Table of the significant cis-eQTLs for the mRNA hubs at FDR ≤0.1. (B) Table of the significant cis-eQTLs for the miRNA hubs at FDR ≤0.1.(DOCX)  Click here for additional data file
Genes (388): P2RX5, GABARAPL1, RREB1, MDH1, CLTC, EIPR1, STOML2, CDC123, ATP5F1A, PDCD6IP, SLC25A11, MT1M, SLC25A4, YME1L1, FSTL1, GLCE, MAPK1, CTPS1, ADCY2, DMXL2, H2AZ1, UTP18, MTHFD2, COX5A, PSMD1, CMTM6, IFITM1, YWHAZ, FZD3, PDHB, SPTSSA, TUSC3, ATP6V1E1, PFN2, GFAP, NIT2, BDH2, CD163, CSE1L, SF3B5, ENAH, BABAM2, TRAM1, AKR1B1, PLPP1, RIT2, TNFRSF1A, BTN2A1, PKP2, MRPS33, SLC14A1, ZNF22, HIF1A, SORCS3, ICA1, PSMB5, LRP10, SCG5, METTL13, ALAS1, CYC1, CHMP3, MPPED2, GAD1, HSDL2, PSMB7, OGFRL1, ELAPOR1, MRPS17, MAFB, TOMM70, SP100, IARS1, CLIC1, CUL2, GLRB, SERINC3, SUCLA2, DDR1, ANGPT1, AHCY, NDN, FPR1, SNAP25, NDUFB4, ORC5, DDX50, BECN1, HLA-E, SPAG7, LAPTM4A, DCK, TMBIM6, CLU, RAB2A, NHP2, TMEM147, FAM50B, RPP14, CBFB, TTC33, ARPC5, UBE2B, GNAI3, DYNLT1, PPIB, PRKAG2, SRGN, SEC23A, EIF3M, MAP2K1, RAB13, PCMT1, MCL1, FZD6, RABEPK, SLC30A9, HAX1, TPI1, PRKACB, KHDRBS1, ACSL5, GMFB, SLCO4A1, TOMM22, DGUOK, SLC39A14, IFITM2, WTAP, IMPG1, MYL12A, MIA3, OAZ1, PLSCR1, NUDT1, THYN1, RHOB, ADD3, CFAP20, TRIM22, GUCY1B1, NDUFB6, ITPKB, PEX11B, ANXA1, GNAL, CCT7, DNAJA3, ACTR10, FRY, GLS, NMNAT2, NDRG3, SERPING1, LCMT1, UCHL5, PNMA2, PLEKHB2, DSE, EPRS1, SLC26A2, KHDRBS2, SLK, TSPO, PLAAT4, MAD2L1BP, APLP2, AGT, LRPPRC, SMARCA2, CACNA2D3, ANGPTL4, MRPS11, STK3, GABRD, IDH3B, SERPINB1, ITGA6, LRRN3, SON, CARHSP1, ARPC2, MAFF, GABARAPL2, GUCA1A, PREPL, LHFPL6, B3GNT2, TMX1, LSM4, BAG1, RAB6A, CREBL2, UQCRFS1, PECAM1, AP1S1, HSPB8, RANGRF, DEPP1, PSMB6, MAD2L1, CDK7, CDKN2D, NDUFB5, ARL3, NNAT, CACNB2, RRAGA, IMP3, FOXJ3, HNRNPA0, SS18L2, AQP4, GRAMD2B, ATP5F1B, PTPRO, FBXO3, EIF2B3, EIF3H, NCOR2, PTBP1, DHCR24, WWTR1, ARPC4, ANK2, KARS1, SCAF11, TIMM8A, ATP6V0E1, SGPL1, ATP6V1F, MRPL33, LMNA, RPA3, TIMM17A, RHOBTB3, ANXA2, SOX9, UTP25, PRKCH, ADK, CD44, SDC4, PAFAH1B1, LIMS1, PLCL2, DIRAS3, POLR2E, ZNF667, MRPL17, NDUFS2, CD8A, APLNR, TAGLN2, GLS2, AK1, TTC13, SDC2, CAND1, CUTC, PLPPR4, UBE2S, ATXN10, KLHDC2, C1R, ENO2, WLS, PCDH8, MPC2, SUMO1, RTN4, NDUFB2, SPAG1, H3-3A, DNAJC12, FH, WDR3, PPP1R3D, SDHAF1, SYNJ1, PDYN, GBP1, ANKRD26, NTRK2, SAMM50, RMND1, HILPDA, GHITM, STYK1, NPY5R, IL1R1, NIF3L1, NMT2, TMBIM1, TP53BP2, GNPDA1, NDUFAB1, TAF9, ISCU, NDUFA10, PEF1, TMT1A, LIN7B, YTHDF1, RAE1, SERPINA3, CRYM, PSMA5, MAEA, SEMA3A, NPC2, VDAC1, PHLDA1, CLEC2B, PNMA1, AASS, CEBPB, DENND5B, HMOX2, JTB, GOT1, DDOST, NSG1, MVP, GORASP2, ATP5PO, ATP5MG, NDUFS4, CUTA, PEG10, SAG, LEPROTL1, KANK1, ATP5MC3, EIF3E, EFNB3, NDUFA8, SKIC8, ATP5PF, EIF3K, EMC3, CALCOCO2, ZMAT3, TGIF1, COX7A2L, TIMM9, MT1X, IFITM3, DHPS, BCL2, AP4S1, AKAP11, PEG3, MED6, CFI, ARL2, HINT1, NEDD9, C4A, SLC25A3, TNIP2, ACKR3, PALLD, ZFP36L1, BACH1, NFE2L2, UQCRC2, GOT2, CISD1, POLR3K, PSMD8, IL6ST, C6orf62, POP4, ATP5PD, YBX3, UCP2, SUPT4H1, WDR83OS, EMP1, RPA2, DPH5, SMYD3, COMT, LDAF1, HNRNPK, GAS7, NSMCE4A

Column: pone.0137671.s008.docx-0-mRNA
Caption: the 481 significant negatively correlated and bioinformatically predicted miRNA:mRNA targeting pairs is given in **S7 Table**  Significant negatively correlated miRNAs: mRNAs with bioinformatic support.(DOCX)  Click here for additional data file
Genes (233): LEPROTL1, RAE1, SPAG1, ARPC2, PDCD6, FRY, ISCU, AP4S1, CUTA, SLC25A4, TAGLN2, DENND5B, MCL1, PSMA5, SERPINA3, GAD1, KLHDC2, TRIM22, IDH3B, IL1R1, SERPING1, WDR3, GFAP, GUCY1B1, TSNAX, NDRG3, RTN4, DMXL2, ITPKB, RREB1, PRKACB, WDR44, NNAT, HIF1A, SLC14A1, SLCO4A1, HSDL2, ADCY2, NMNAT2, EFNB3, MAP2K1, NIT2, TOMM22, PRKCH, IARS1, SGPL1, ZFP36L1, ANXA2, TMBIM1, KHDRBS1, IMP3, NDUFS2, PEX11B, RAB13, GNAL, PEG3, MAPK1, CLTC, ZMAT3, TP53BP2, RPP14, SORCS3, LRP10, LMNA, ZNF22, DSE, ADD3, HTR2C, TSPAN6, SPTSSA, SMYD3, MDH1, NFE2L2, PDXDC1, SERPINB1, ADK, TRAPPC4, GMFB, SYNJ1, GORASP2, WWTR1, CREBL2, EMC3, ENAH, EIF3H, RNF128, METTL13, MAD2L1, EIPR1, RHOBTB3, TGIF1, ACTR1A, PTBP1, MT1X, NDUFAB1, CAND1, CUTC, FGF13, FTSJ1, ATP6V1E1, PEG10, GBP1, ARPC4, GOT2, DHPS, CACNA2D3, SAT1, FOXJ3, HLA-E, SLC30A9, CALM1, RABEPK, YWHAZ, HNRNPK, ANK2, SLC26A2, IL6ST, MRPL33, CBFB, COMMD3, CD44, GHITM, TNIP2, COMT, UTP25, GLS2, PSMB7, PPP1R8, AKAP11, MVP, APLP2, DLG3, ITFG1, LCMT1, ELAPOR1, AQP4, SEMA3A, SLK, POP4, CD99, H2AZ1, TUSC3, IMPG1, PPP1R3D, ICA1, PREPL, B3GNT2, PLEKHB2, SNAP25, SAG, FBXO3, ACSL5, UCHL5, COX7A2L, ANGPT1, GLS, PLPP1, SKIC8, NEDD9, OGFRL1, DDR1, MAFF, PSMB5, POLR2E, STK3, SP100, DNAJA2, MIA3, TOMM20, DNAJA3, YBX3, NDUFB5, CARHSP1, RAB2A, FZD6, TNFRSF1A, FSTL1, IL13RA1, ITGA6, APLNR, BTN2A1, PKP2, PALLD, PSMB6, EMP1, MPPED2, NOLC1, LHFPL6, NSF, PCDH8, RHOB, AIFM1, SLC25A3, GLRB, FZD3, TOMM70, UBQLN2, CUL2, PRDX2, BCL2, MRPS17, B9D1, TMBIM6, STAT3, DHCR24, MRPL17, CALCOCO2, UCP2, CACNB2, PAFAH1B1, GGH, AFF1, HAX1, BAG1, GRAMD2B, GNPDA1, NTRK2, GNAI3, DNAJC12, GABRG2, DYNLT1, PTTG1IP, GLCE, ATP6V0E1, PEF1, ARL3, SERINC3, LIMS1, PECAM1, ORC5, ARHGAP5, LRPPRC, MTHFD2
